Paper: PMC7046812
Source: Rummagene, which extracts columns of genes from supplementary tables. Genes are given as human symbols even where the study used another organism, and not in the table's order.

Column: mmc2.xlsx-Sheet1-Unnamed_3
Genes (35): CTSD, ALB, LDHA, BGN, COL14A1, APCS, DCD, HBB, FTL, KRT9, MBNL1, CALM2, HSPG2, SERPINB1, KRT1, SERPINA5, VTN, SAA1, KRT33B, UMOD, HBA1, S100A6, ANXA5, PDE4D, C9, COL6A1, POTEI, SERPINA1, SERPINF1, APOA4, MAL2, KRT78, SERPINA3, SAA2, EMILIN1

Column: mmc1.xlsx-Sheet1-Unnamed_3
Genes (26): CAMK2A, KRT1, PRSS3, MBP, KRT2, APP, UBB, ATP5F1A, NPTN, CLU, KRT9, PTMS, CKB, KRT10, DCD, ALB, TOMM6, TUBB3, MOG, ENO2, MIF, TUBA1C, VGF, CALM2, MED1, ACTB
